Paper: PMC11019120
Source: Rummagene, which extracts columns of genes from supplementary tables. Genes are given as human symbols even where the study used another organism, and not in the table's order.

Column: MGG3-12-e2421.nxml-TABLE_2-Clinical_symptoms_monitoring_of_growth_development; MGG3-12-e2421.nxml-TABLE_3-Laboratory_characteristics; MGG3-12-e2421.nxml-TABLE_4-Families
Genes (9): ATP5PF, F10, F2, F3, F5, F7, F8, F9, SLC10A7
